Gene lists read by software from the paper's tables and supplementary files (Rummagene). Names were converted to human gene symbols, whatever the organism studied; row order is not kept.

Genes (17): RXRB, PRKAA1, NFE2L2, PPARD, GAPDH, SIRT1, THRB, CREB1, TFAM, FASN, POLG, PPARGC1B, NQO1, RXRA, NRF1, PPARGC1A, PPARA
Column: 12035_2018_1368_MOESM1_ESM.xlsx-logCPM-ensembl_gene_id; 12035_2018_1368_MOESM1_ESM.xlsx-logCPM-hgnc_symbol; 12035_2018_1368_MOESM1_ESM.xlsx-NSC_vs_hiPSC-genes; 12035_2018_1368_MOESM1_ESM.xlsx-NSC_vs_hiPSC-hgnc_symbol; 12035_2018_1368_MOESM1_ESM.xlsx-eNP_vs_hiPSC-genes; and 9 more
Caption: Out of the set of analyzed genes, only the expression of PPARGC**1**  Comparison gene expression (RNA-seq) involved in mitochondrial biogenesis, e.g. regulated by PPAR’s receptors or PGC-1α coactivator (FC>2, p<0,0001) at the obtained cell populations at different stages neural of development. (XLSX 27 kb)

Paper: PMC6505510
